Source: Rummagene, which extracts columns of genes from supplementary tables. Genes are given as human symbols even where the study used another organism, and not in the table's order.

Genes (8): OCA2 PRDM5 CAST FBXL18 SLC29A4 CARMIL1 COL11A2 SRPK1
Column: 13018_2025_Article_6222.nxml-Table_2-nearest_genes

Genes (32): SLC7A5 SOX5 DCC TMEM43 CDIPT BSN TACC3 MPHOSPH9 ARK2N IRF2BP1 ARID5B SLC25A13 GPR27 COLGALT2 CHSY3 COL11A1 SLC25A21 WNT2B WSCD2 PPP2R1B BLMH CHST3 SMAD3 BARX1 AAK1 BMAL1 BMP5 JAZF1 HHIPL2 SHISA6 XKR6 SPON2
Column: 13018_2025_6222_MOESM2_ESM.xlsx-Sheet1-Unnamed_2

Genes (31): ARID5B SOX5 CDIPT PPP2R1B SLC25A21 BMP5 ARK2N SHISA6 COL11A1 JAZF1 COLGALT2 WNT2B SLC7A5 CHSY3 BARX1 XKR6 BMAL1 IRF2BP1 BSN GPR27 WSCD2 DCC AAK1 BLMH CHST3 SLC25A13 MPHOSPH9 SPON2 SMAD3 HHIPL2 TACC3
Column: 13018_2025_6222_MOESM3_ESM.xlsx-Sheet1-Unnamed_2

Paper: PMC12398069
